Source: Rummagene, which extracts columns of genes from supplementary tables. Genes are given as human symbols even where the study used another organism, and not in the table's order.

Genes (67): CDT1, PARPBP, SIK3, CERT1, ZPR1, CELSR2, ABCA1, SEC16B, OR6K2, TMPRSS6, RPH3A, GNPDA2, ANKRD31, HBZ, LIPG, FCER1A, OR2W3, APOC3, CDK6, MC4R, MPST, PSRC1, PMCH, WASHC3, APOA1, FTO, APOA5, NPRL3, NAA25, DCAF16, THRA, POLK, LCORL, BDNF, HBS1L, EFEMP1, SH2B3, SMIM29, NECTIN2, ANKDD1B, TFAP2B, KCTD17, BUD13, TMEM18, FAM184B, OR10J5, NUP37, FBXO46, PIEZO1, LPL, APOA4, GIPR, APOE, SLC25A11, HERPUD1, ATXN2, PMAIP1, HMGCR, HMGA1, MED24, SLC18A1, LMNA, GSDMC, GP1BA, C17orf107, CETP, GCKR
Column: mmc2.xlsx-Table_S9-nearest_genes
Caption: Total counts of individuals by population and/or study are shown in **Table S2**  Data S1. Tables S1–S9

Paper: PMC9982687
